Paper: PMC5214812
Gene lists read by software from the paper's tables and supplementary files (Rummagene). Names were converted to human gene symbols, whatever the organism studied; row order is not kept.

Column: fnins-10-00601.nxml--Gene_symbol
Caption: prenatal structures and immature and mature forms of 16 brain regions (Kang et al., **2**)  Gene expression changes in ASD detected in multiple independent studies in various tissuesABHD3ACTG2ADMAHI1ALADALPK1ANKRD22ANXA1AQP4ATF3BAG3C20orf7C5orf16CCL17CD160CHI3L1CLIC1CMKOR1CNN3COL4A1COX7BCSDACTNNB1CX3CR1CXCL10CXCR4CYC1CYFIP1DLX1DNASE1L3DRD4FAM46CFOSL1GAD1GADD45BGPR56GRIA3GZMBHCKHIST1H1CHIST1H2BDHIST1H3HHLA-DQA1HSPB1IFITM2IFITM3IGF2BP1IGHA1IGHG1IL2RAIL2RBITGB2KIF1BKIR3DL2KSP37LAMP2LRP6MeCP2MIAMKNK2MSI2MSNNDUFA2NDUFB3NDUFB5NEURL3NKG7NPP2RX5P4HA1PALLDPAMPARP9PIRPITPNC1PLEKHC1PRF1PTGDRPTTG1IPPXDNRELNRPS21S100A10SCARA3SDC2SERPINA1SERPINH1SERTAD1SFTPA2SH2DIB/EAT2SHANK3SLC38A2SLC9A9SPON2STOMSYCE1TAGLN2TAP1TBX21TET1TIMP1TMBIM1TMEM40TNFRSF19TNPO1UBDWWTR1YAP1ZFP36L1
Genes (103): ABHD3, ACKR3, ACTG2, ADGRG1, ADM, AHI1, ALAD, ALPK1, ANKRD22, ANXA1, AQP4, ATF3, BAG3, CCL17, CD160, CHI3L1, CLIC1, CNN3, COL4A1, COX7B, CTNNB1, CX3CR1, CXCL10, CXCR4, CYC1, CYFIP1, DLX1, DNASE1L3, DRD4, FERMT2, FOSL1, GAD1, GADD45B, GRIA3, GZMB, H1-2, H2BC5, H3C10, HCK, HLA-DQA1, HSPB1, IFITM2, IFITM3, IGF2BP1, IL2RA, IL2RB, ITGB2, KIF1B, KIR3DL2, LAMP2, LRP6, MIA, MKNK2, MSI2, MSN, NDUFA2, NDUFAF5, NDUFB3, NDUFB5, NEURL3, NKG7, P2RX5, P4HA1, PALLD, PAM, PARP9, PIR, PITPNC1, PRF1, PTGDR, PTTG1IP, PXDN, RELL2, RELN, RPS21, S100A10, SCARA3, SDC2, SERPINA1, SERPINH1, SERTAD1, SFTPA2, SHANK3, SLC38A2, SLC9A9, SPON2, STOM, SYCE1, TAGLN2, TAP1, TBX21, TENT5C, TET1, TIMP1, TMBIM1, TMEM40, TNFRSF19, TNPO1, UBD, WWTR1, YAP1, YBX3, ZFP36L1
